Gene lists read by software from the paper's tables and supplementary files (Rummagene). Names were converted to human gene symbols, whatever the organism studied; row order is not kept.

Genes (20): ENPP2 OPALIN CAPN3 TF CNDP1 HHIP KLK6 ERMN GJB1 ABCA8 RNASE1 MAG UGT8 CARNS1 TMEM144 MOBP DBNDD2 FOLH1 CLDN11 LPAR1
Column: NIHMS1011768-supplement-S5.csv--geneSymbol
Caption: after genome-wide correction (pfwer > 0.09, ranked 7, 12, and 18th of 20 genes; **Supplementary Table 5**)

Paper: PMC6450807
